Paper: PMC7925335
Gene lists read by software from the paper's tables and supplementary files (Rummagene). Names were converted to human gene symbols, whatever the organism studied; row order is not kept.

Column: v1.xml-Table_1-Gene_Symbol
Genes (5): CHAT, HPGDS, AVIL, EGFR, SOX9
